Paper: PMC12240635
Gene lists read by software from the paper's tables and supplementary files (Rummagene). Names were converted to human gene symbols, whatever the organism studied; row order is not kept.

Column: CPR-58-e70005-s001.docx-0-Antibody
Genes (12): CDH2, EN1, HTATIP2, LMX1A, MAP2, OTX2, S100B, SOX1, SOX9, SYP, TH, VIM
